Paper: PMC6443654
Source: Rummagene, which extracts columns of genes from supplementary tables. Genes are given as human symbols even where the study used another organism, and not in the table's order.

Column: 41387_2019_81_MOESM2_ESM.xlsx-Table_S9-Table_S9_Correlation_analysis_for_protein_abundance_among_five_fasting-responsive_proteins_that_were_overlapped_between_line_chicks
Caption: total of 744 proteins with FDR < 0.01 were identified in the hypothalamus (Table **S1**)  Supplemental Tables
Genes (5): CCT5, AP1B1, NIPSNAP2, CAPZA2, RPS21
